Paper: PMC10688478
Source: Rummagene, which extracts columns of genes from supplementary tables. Genes are given as human symbols even where the study used another organism, and not in the table's order.

Column: 12915_2023_1773_MOESM6_ESM.xlsx-Granulosa_enriched_genes-Human_granulosa_cell_enriched_genes
Caption: in the mouse genome, were also bound by ERβ in human cells (Additional file **6**)  Additional file 6: Table S5. Conserved ERβ-binding sites between mouse and human
Genes (133): C2CD4C, RHBG, RIMS4, DHCR7, WIPF3, ESR2, AMIGO2, DHH, EDA2R, BMP3, GRB14, TSHZ2, TMEM94, KCTD15, FHOD3, HEY2, FOXL2, TMPRSS9, ST3GAL4, MTCL1, LHFPL2, SBK1, CHST8, CSDC2, MAP3K20, PIMREG, SELENOP, GPR63, NSG1, AMHR2, CDH2, SPINDOC, MTHFD1L, GATA4, GREB1, KCNK15, SMIM10L2A, LRP8, SLC16A1, AR, EPHX1, PARP11, NXNL2, MRAP, COL4A2, MGARP, MAP3K15, HPF1, LPL, XRCC2, IL17RA, CENPF, PHEX, SUSD3, HS3ST1, NR5A2, ZMYM3, MFAP2, CDH3, INHA, AMH, PDGFC, DPYSL3, MRO, PPP1R12B, FST, SCUBE1, MKX, VIT, SEMA7A, IDH1, SMIM1, SYTL4, EPPIN, FGFRL1, MYCN, TMEM8B, FDXR, P3H2, FAM78A, AVPI1, INHBB, KCNQ1, AFF2, IHH, PPARG, IRS1, JCAD, TMEM268, NUP210, GPC4, BEX1, LCMT1, NECTIN1, ST3GAL3, LAPTM4B, UBE2QL1, PRKAR2B, VPS8, HSPG2, SFRP4, FSHR, TNXB, SERPINE2, GJA1, LRP5, ARHGEF28, NUP214, PRRT1, GATA6, HSD17B1, IVNS1ABP, WT1, NOS2, CCDC8, CARMIL1, CBX2, MYO10, SYNE2, LRAT, NR5A1, IGFBP2, HDHD5, SMAD3, CHST3, PPAT, MMP11, RASL11B, PPP1R13B, GREB1L, SCARB1, HTRA1, LPIN2
